Paper: PMC11326131 (part 2 of 2)
Gene lists read by software from the paper's tables and supplementary files (Rummagene). Names were converted to human gene symbols, whatever the organism studied; row order is not kept.

Column: media-1.xlsx-Kidney_loading-Column1
Genes (1971): EIF3D, NBR1, PCSK1N, RPS24, MTPN, MRPL40, QPRT, KIF22, XIAP, CDC40, ATP6V0B, XPC, TIPARP, EIF3A, SLC22A12, PLCL1, COTL1, YBX1, NSRP1, PRKAR2A, SNU13, KHK, SUMO2, UPP2, SLC16A12, SLC25A11, COPS6, DNPH1, BHMT2, SELENOW, HDHD3, ALKBH7, RPS15A, UGT2B7, MRPS18C, NDUFC1, RPL10, RPL37A, ACADM, MAF, NDUFA13, ISOC2, GAPDH, PA2G4, FNDC3A, RPL36AL, COMMD6, SLC37A4, CSRP2, RPL29, RPLP0, RPS10, ACSM2A, RPS15, CD46, ELOB, NFIA, TLN2, TMT1A, H2AZ2, ALDH1B1, ZKSCAN1, TCP1, ASRGL1, MGMT, EIF5, NUMA1, ENY2, RPS19BP1, DDIT4, GPBP1, DNAJC7, BNIP3L, BDH2, PDK2, EIF3J, PGRMC2, PCM1, ATRAID, LSM3, LITAF, YWHAE, TPMT, PAWR, CHMP3, GPX4, SELENOP, NDUFB4, PMPCB, TM7SF3, FCER1G, FCGRT, MIA2, SERP1, TFDP2, GSTO1, APOE, DAP, ST3GAL1, HSPA8, NDUFA9, IRF2BP2, SRRM1, SDHB, ALDH4A1, DUT, EIF4A2, POLR2K, ENPEP, DUSP1, SNRPG, COPRS, CLTB, CEBPD, FNIP2, PSMB7, PPP1CC, RPL19, GIPC2, HDLBP, ARF1, TUBA1C, MTIF3, PPDPF, GTF2I, MRPL15, TMEM256, NIT2, VDAC3, LRPAP1, ZC3H15, LARS1, SRSF10, PFKL, TMEM192, LAP3, GLS, TMEM52B, HNRNPU, TTC3, CRYAB, WSB1, RTF2, MSH3, KLF2, TACC1, RPS7, HNRNPA1, RPL39, ASS1, SEC61B, DNAJC15, ARID5B, KLF13, CCL5, WDR72, GNLY, NARS1, HSPA5, CFAP68, ATP5F1A, HLA-A, MRPL33, TLE5, CETN2, IER3IP1, UPB1, COPS2, RPL41, MZT2B, TSPYL1, PSMG2, H2AZ1, SYNE1, AHCYL1, BRI3, ASH1L, SSR2, MICOS10, SEC62, RAB17, KIAA1191, ACSL1, MRPS7, AMN, PSMC3, HAAO, DYNC1I2, GTF3A, PSMB3, EMX2, ZNHIT1, DDX10, FGFR1OP2, CMPK1, LTAP1, TPT1, MRPS6, CAPZB, MTARC2, MRPL55, CEBPB, JTB, EZR, NDUFA5, RPS27L, NBDY, CLDN2, SLC16A9, ASAH1, PPP1R7, ZFAND6, PSMA7, COPS9, SCRN2, KHDRBS1, CUTA, PYURF, ZBTB38, PRKAA2, ECI1, MT-ATP6, POLR2E, LDHB, SRSF7, TSC22D1, AKAP9, CCDC198, DDX24, RAC1, TKT, JAK1, GGCT, NUPR1, MLEC, NPM1, CHCHD2, C6orf62, HNRNPC, NOP53, GPT, IFITM3, AKR1A1, PCBD1, SNF8, HADHB, AUH, SLC4A4, CCT8, LY6E, SNX6, EFHD1, BTG2, AFP, RHEB, GSTA1, UQCRC2, MGLL, RAN, MRFAP1, CFDP1, CTSC, FXYD4, GTF2H5, MRPS35, HOOK1, SLC7A8, CAMTA1, MSN, ATP6V1B2, SHMT1, COX7B, G3BP2, SRRM2, ATP1B1, RPL28, CNN3, NDUFB2, CLPP, FTCD, RAB2A, DDX21, USH1C, PTMA, SCAND1, SEPTIN7, OGDHL, UQCRFS1, SRP9, SMS, PFN1, PCP4, CLTC, COPZ1, LRPPRC, RPS8, EIF3F, CCT3, RPL31, RAB14, COA5, CXCR4, PSMD7, SNX27, MRPL3, TMEM126B, YWHAQ, MORF4L1, SH3GLB1, ATP5MG, ATP6V1E1, AP1S1, RPL8, ANK2, GCSH, RPL11, OGDH, RSL1D1, ASL, SEC14L1, RPS20, MPLKIP, SKP1, FGL2, SLC25A6, FIS1, BZW1, GNG12, ID1, NEDD8, LGMN, FAH, WDR83OS, PSMC5, HNRNPD, PSMA1, RHOB, SEC61G, ATP5ME, GNB2, BOD1L1, SRP14, MDH1, AP1M2, RPS17, PGPEP1, NDUFB3, KDELR1, MYL12A, HADHA, PLEKHJ1, LMNA, A1CF, RPL23A, PFDN5, WASL, MICOS13, HIPK3, HAO2, ECHDC3, CRYZ, MRPS33, SELENOM, PSIP1, SPINT2, TMEM14C, EIF2S2, RPL32, DEFB1, AQP3, RPL5, SMARCC1, GTPBP6, BICC1, SRI, DPP4, SEC31A, NDUFS5, PSME1, UHMK1, ITGB1, CCDC25, COXFA4, DDT, NSA2, MPST, IQGAP2, METTL26, LMAN1, HPGD, MRPL18, NCOA4, MIF, IER2, FXR1, SSU72, VAMP2, RBM47, RETREG1, RENBP, CPNE3, ATP5F1E, MRPL1, BLVRB, KPNB1, TFG, C5orf24, CCT7, MRPL27, OPTN, EEF1A1, BEX2, CHD4, CTSH, DHX36, IDH2, H1-2, LDHA, MRPL43, PET100, MZT2A, SELENBP1, PRKAR1A, NDUFS6, NDUFAF8, HNF4A, RPS13, RPL9, TXN, UQCRQ, RPS18, PPP1R2, AIMP1, SUGCT, ATP6V1D, UQCR10, ENDOG, SSR4, PRRC2C, RPS11, YWHAB, OCIAD1, FKBP5, FAAP20, PAFAH1B1, SLC5A3, NOL7, RAB7A, ZFP36L1, POLD3, CTXN3, ACAT1, CLDN10, NDUFS2, RPS5, COX20, WDR13, MORN2, TMEM205, ABCF1, PIN4, TPM3, PPA2, EIF4E2, PRXL2A, ARPC1A, SUCLG2, MAP2K2, STARD10, SUCLA2, CCT5, WWTR1, PSMB6, OXCT1, XRCC5, MIOX, NDUFAF3, EIF2S3, SEM1, IVD, UBL5, NDFIP1, PKP4, TMSB4X, GPR155, MAP3K13, SVIP, RPL7, SFXN1, PDXDC1, SAT1, NR2F6, PRR13, AK2, NDUFB9, TMEM176B, RTF1, GCLM, TXNDC17, ALDH2, GSN, CIAO2B, HNRNPA3, NQO2, CBX5, MRPL41, DDX1, SLC3A2, CDKN1C, MT-CO1, PCYOX1, ACAA2, HCFC1R1, LAMTOR4, SLC25A4, GGNBP2, RPSA, CISD3, EMC6, RSRP1, RPL6, UFC1, DDX3X, UQCRC1, CAT, NDUFA6, RPL18A, NFIB, PCCA, JADE1, FH, TUBB, GMPR2, RPL30, TRIM44, FDX1, BTG1, CANX, ZFP36L2, WNK1, ARPC5, STAU1, ANP32E, GPI, C1D, PAK2, CD164, ENOSF1, MME, DUS1L, ABHD14B, FAM133B, TMOD3, RORA, TTC1, SAMM50, DLD, RPL13, ADH6, ADD3, BTF3, PICALM, RPL7L1, POLR2F, S100A4, GOT1, PPP1R16A, DNAJB6, IDH3B, NAP1L1, RWDD1, EEF1D, SIVA1, SFXN2, TIMM13, ACO2, TNRC6B, PLAAT3, ADIRF, MCL1, ACAA1, PNISR, IL6ST, CCDC6, RAB13, ECHS1, CAPZA2, RPS4Y1, FKBP8, B2M, U2SURP, EIF2AK1, ANXA5, TLN1, RAB29, MXD4, RAD23A, ANXA7, PMM1, NDUFA10, ATXN7L3B, CNDP2, FAM204A, SLC22A8, HCST, NDUFV1, AKR7A3, ALDH9A1, ECH1, RPS16, ZNF770, OLA1, PSMD8, CGNL1, USP2, PRNP, HSPA9, SLC25A36, NDUFB10, TUBA1B, ARGLU1, PSAP, GSPT1, SLC6A13, PCK1, ACADSB, MGST1, EID1, COX7A2L, EEF1B2, RNF213, MOCS2, PTGER3, NCOA7, SUCLG1, FMR1, RPS3, ITM2B, HLA-B, WIPI2, PNPO, PBLD, SETD3, ATF4, MRPS18B, DNAJC19, SERPINA1, BBLN, NKG7, CYSTM1, RCAN1, EIF4G1, AKR7A2, PTER, NDRG1, EIF4H, EEF2, DDAH1, CHCHD1, AAK1, CFLAR, DNAJC21, NHP2, ZCRB1, SNRPD3, TMEM258, MTCH1, MRPL19, COMTD1, COX6C, PPP1R1A, C12orf57, PFDN6, PSMD2, SF3B6, CLINT1, DSTN, TMEM219, PDHB, ACP1, SLC25A3, BRK1, ANXA11, OAT, MRPS12, MRPL21, PIK3R1, ABLIM1, MYH8, S100A6, TCEA1, WBP2, DPYS, CHCHD10, ACTR2, ANPEP, BCAM, STUB1, LAMTOR1, SMIM30, SERF2, RBM3, COX8A, FUOM, RPL27, SPTBN1, PLCG2, NDUFA3, C1QBP, RNF7, TRAPPC4, CPPED1, SCAF11, GGACT, PSMB4, SOD2, HP1BP3, RGN, PSAT1, EIF3L, RPS9, ACMSD, GOLGB1, LAMP1, RPL37, CNBP, HERPUD1, RPS29, ATP6V1C1, MT-ND5, DCAF7, PCMTD1, PRODH2, YTHDF2, APOM, SYAP1, DHRS4, EIF3K, AHNAK, ATOX1, TXN2, GRB2, AFF1, ABAT, EIF1B, MRPL12, BBX, IK, SPAG7, S100A10, NONO, GINM1, MT-CO3, FERMT2, UBE2E3, AHCY, NDUFS1, PRDX1, EIF3M, RBM25, MPHOSPH8, PRLR, SET, SLC30A9, SMIM14, CISH, VEGFB, SLC6A19, ANP32B, CD9, EDF1, TIMP3, GNB1, PRPF40A, CDH16, UBXN4, MIDN, C11orf58, TXNL1, RPL4, PNN, DHDH, YY1, SNRPB2, SUB1, FIBP, RPA3, PSMD12, SNX3, UBXN1, ZBTB20, RBM39, CWC15, UQCR11, S100A1, ARL3, UBA52, FNBP1L, DNAJA1, HIGD1A, HADH, IMP3, GLYR1, LACTB2, GRHPR, GCDH, STRAP, ATP6V1G1, MSI2, SELENOK, LSM14A, PPA1, ACSM3, AIF1L, CUL3, ERRFI1, BKGD, DAO, FAU, TUBB4B, DNAJA2, ACADVL, RAD21, EIF2A, GOLGA4, PTH1R, HLA-DRB5, CDC37, RPS28, LGALS3, ARG2, VAPA, ZBTB44, ATP5MC3, QDPR, MRPL13, COQ9, CAPG, ERBIN, CYC1, TBCA, HMGN3, MTHFS, VDAC1, SLC5A12, RPL22, HDDC2, MGST3, ILF2, TIMM8B, PNRC1, RBP5, NDUFA1, RPL18, CD63, SMIM19, GTF3C6, PMVK, MRPL23, MOB1A, RPS27, SLIRP, EAF2, ACBD5, ALB, RFC1, RSL24D1, ALDH1A1, TOB1, GLUD1, ABHD14A, NDUFA12, ATP5F1D, TMEM147, GCHFR, SH3BP5, HSP90B1, TFAM, ANKRD11, NDUFA11, C12orf75, GNAS, RPL34, LRP2, ANGPTL3, BOLA3, RTRAF, MCCC2, HLA-DQA1, BSG, SH3YL1, APEH, ARLN, ATP1B3, DHTKD1, TMEM141, CYP17A1, IGFBP7, PIM3, COX17, COX5B, TSPO, RPS6, ACO1, RAD23B, SBDS, RAB11A, CTSD, SPART, TSG101, FKBP4, GHITM, NFKBIA, PRDX3, ARPP19, ZBED11, PLEKHA5, NAT8, SNX5, COX7C, UQCRH, G3BP1, USP8, SORD, CFAP97, FUNDC2, HSD17B4, MBNL1, NUDT4, PPP4R3B, LYPLAL1, HSD17B10, NDUFS7, COPB1, SMIM26, CMC1, COX6A1, GABARAPL2, GPX3, CCS, RTCB, RASSF4, TOMM7, CCT4, IER3, PAX8, FAHD1, RBPJ, H3-3B, TRAPPC1, GAMT, FOS, NDUFC2, XRN2, CLTRN, SLC25A10, NOP10, CUBN, ETNK2, IL32, CLMN, MSRB1, PABPC1, SNRPD2, NDUFAF2, DAB2, DDX5, GTF2A2, ARL6IP4, ATP5MC1, CACYBP, PDXK, RAB3IP, SKIC3, FMO1, PSMB2, CISD1, LUC7L3, MRPS25, OSBPL8, MT-ND2, ANAPC13, GSTK1, FOLR1, KLF9, SLC13A3, MAGED2, SFPQ, FBP1, NDUFS4, CCNG1, AGPAT3, AURKAIP1, ERH, SRSF5, HEBP2, IGBP1, METTL9, FMC1, RPL13A, CCND1, DHX29, COA4, PPP1CB, ERP29, RNASEH2C, SLC16A4, RPL21, EPB41L3, TOP1, CYB5A, ESD, FABP3, PDZK1, ADAR, CUX1, TMEM14B, HIBCH, NCKAP1, IFT22, CLU, PCK2, COBLL1, CLTA, PFDN2, SF1, TUBGCP2, ATP5IF1, DAZAP2, SUMO1, TAF7, SERPINB6, ACTR3, PGRMC1, PSMA3, SMIM32, VDAC2, SNX2, BORCS7, SDHC, BPTF, RHOC, NEDD4L, CAP1, HMGN1, SLC2A4RG, UBE2D3, UBE2L3, CHCHD5, GADD45GIP1, DYNC1H1, ABHD17A, ALDH6A1, HLA-DRB1, SIGIRR, PCNP, CDC42, SAT2, DEK, PDIA6, NENF, TIMMDC1, METRN, TRAPPC2L, TRIR, AFTPH, RPL26L1, ATP6AP2, RALBP1, IGFBP5, CAPNS1, AOC1, MAT2A, CCT2, ATP5PD, NDUFV3, RPS4X, PGAM1, ABCD3, DCXR, NDUFB7, GSTP1, NPR3, IGFBP4, NINJ1, HNRNPA2B1, POLR2I, GK, SAP18, OSBPL1A, PDZK1IP1, LST1, PPM1K, SFRP1, GNPDA1, HSBP1, DDC, RPL26, GCC2, CST3, ATP5PF, METAP2, TCF25, MRPS23, NPL, MBD2, MYL12B, G0S2, CFL1, RPS3A, PDLIM2, ACOX1, RAB1A, CALB1, MLF2, TCEA3, PPIG, KRT10, PDCD6, CYCS, CTSA, ARPC3, RDX, DUSP3, SSBP1, AKAP13, AQP2, TKFC, PPCS, HAX1, PHF3, CIRBP, FAM107B, RNASE1, MPC1, RAB5C, MT-ATP8, SDHA, EAPP, PRDX6, WDR18, GALM, AGXT, DDX46, ACOT13, APRT, CALM1, VPS36, RPS14, EIF5A, FBXW5, RNH1, DSP, TMED4, SMAP2, ANP32A, SUGT1, ZNF91, UBXN6, EPS8, GLYATL1, TSTD1, PAH, MRPL32, MICU2, SLC27A2, CHMP2B, HLA-DRA, HMGN2, CKB, HSPA1A, ISCU, TPRG1L, SYF2, LPP, UGP2, MAOB, TPR, CYFIP2, AFG3L2, RRBP1, LEPROT, NMRK1, GLOD4, TAX1BP1, RBPMS, TINAG, KTN1, SH3BGRL, UBE2M, MAP1LC3B, COX7A2, NDUFV2, KRT19, ATP5MC2, DMGDH, TMA7, DYNLT1, WFDC2, ATP6V0E1, SCP2, TIMM10, MORF4L2, AGMAT, UBC, CAST, MAST4, RPL14, SLC22A6, RPLP1, HNRNPR, HNRNPDL, TST, TM9SF3, ACTG1, SLC22A2, PINK1, CARHSP1, TMEM59, ISCA1, HNRNPA0, MT-ND6, ANKIB1, CHDH, PCBP1, PKIG, ADI1, SYNE2, CCNL1, RPL12, DGCR6L, GET3, ATP5PB, MAOA, IVNS1ABP, PSMB5, HSPD1, CAMLG, EIF3G, EIF3E, CD74, BRD7, NDUFB11, VIM, SLC25A39, HSPA1B, RPS12, SNX9, SQSTM1, INSR, PHB2, SNRPF, CCNC, MVP, FMO5, PDHA1, AOX1, DDX18, TCEAL9, GUK1, SLC7A7, SYNCRIP, PRUNE2, PSMB1, DHRS7, GATM, UBE2H, CPM, S100A11, SON, CALM2, RNF152, PSMD11, RSF1, SULT1C2, SYPL1, RIOK3, MAP3K2, FDPS, PPP1R21, KL, CSDE1, CTTN, RBMX, CCL4, ST13, TSFM, LSM4, RHOBTB3, SNRPN, C19orf53, TMBIM6, RBM8A, SF3B5, SERBP1, VAMP8, ENSA, TMEM37, RPS2, CALM3, BCAP31, GSTM3, RPS27A, COX5A, ARHGAP24, NAA20, SLC25A13, SRSF3, MSRA, EIF1, YBX3, ZFAND5, FKBP3, TYROBP, GPD1, ATP1A1, STMP1, HSD11B2, DYNLRB1, CYP4A11, CIRSR, SLTM, URI1, FBXO7, PRELID1, RPL24, NAA38, XRCC6, SPAG9, UBB, ACTN4, DNAJC12, GCAT, RPL23, HLA-DPB1, PLAAT4, IDH1, ARHGAP5, CMBL, DIO1, BCLAF1, H2AJ, BUD31, PPARA, ANAPC11, MT-ND4, PBX1, CALR, SEPHS2, AFF4, DYNC1LI2, AIFM1, MT1H, NOX4, GLRX, STOML2, NRIP1, RAP1B, HSD17B14, NDUFB1, BEX4, TRIP6, CHMP2A, RPL15, SPCS2, NHERF1, SEPTIN11, JUNB, ARPC2, IMMT, DDX17, CYBA, MTHFD1, UQCC2, CD2AP, DYNLL1, ANKRD12, GRPEL1, AK4, ARHGDIA, NFE2L2, PLEKHB2, AP2B1, DDX6, CLIC1, PAIP2, TMBIM4, TCEAL4, DUSP23, CIB1, SRSF9, RAB11FIP3, ECI2, THOC7, VTI1B, UQCRB, MT-ND1, VAV3, MT1G, NAP1L4, EIF3H, HMOX2, TALDO1, CCNI, GNG5, RNF5, FYN, H3-3A, FARP1, YPEL5, SCOC, PKM, CLYBL, RAP1A, ARHGDIB, COA3, TPI1, IMPA2, PSMA5, GUCD1, SLC3A1, SSR3, RANBP1, ATP6V0D1, CD52, HPD, COX6B1, DYNLT3, CFAP36, MRPL34, UBE3A, APEX1, REEP5, CBR1, CSNK2B, TBC1D1, TMEM213, KIF21A, PDIA3, SPCS1, ZNF106, ATRX, PSMA2, GLUL, ZNF428, CEBPZ, PHPT1, EIF1AX, TFCP2L1, S100A13, SLC39A5, EPCAM, CRYL1, FAM151A, KIF5B, SELENOH, LYPLA1, ATP6V1F, RPS23, ABRACL, POMP, RRAGA, ENTPD5, ETFA, LARP1, NUDT16, RACK1, PHB1, HPN, C9orf78, BHMT, SNRPE, IDNK, PDAP1, C1orf115, MTCH2, PTP4A2, PHYH, DPEP1, NFE2L1, TMEM176A, BAG1, CXCL14, C8orf82, ARL6IP5, ATP5F1C, CHD9, HMGB1, HLA-C, PSMD4, PTPRC, RGS3, PSMA4, COX4I1, AIG1, EIF4B, SUPT4H1, OAZ1, MT-ND3, ARHGEF12, TTC38, HIGD2A, GLG1, JUN, FCGR3A, TPM1, AP2M1, HIPK2, LGALS2, RBP4, RPL35, MRPL20, ALDH8A1, MT-ND4L, TNFSF10, UROS, LAPTM4A, GSS, PURA, SPATS2L, CHMP4A, GADD45B, CCDC186, NCOR1, RFK, CDV3, LYRM1, ETFB, DPY30, SLC40A1, MT2A, FXYD2, ACTB, RPL10A, PARK7, SLC13A1, SRSF2, BPHL, DECR1, ATP6V0E2, TRIP11, CSNK1A1, MTLN, DRAP1, RPL38, RPLP2, CES2, RALB, SLC25A5, PNPLA4, GNAI2, PLIN2, TMSB10, MMP24OS, GSTA2, RAB21, ANXA2, LAMTOR5, SDCBP, NDUFS3, REX1BD, SRP72, ANAPC5, UBE2K, MICU1, TSC22D3, NDUFA2, SGK1, C1QA, SLC12A1, ELOC, ZNF706, MRPL51, HIF1A, GLYAT, LGALS1, TRIP12, PSME2, RPL36A, SSB, HSP90AA1, GALNT11, EBNA1BP2, DDAH2, UFM1, AZGP1, CTSS, ATP5MJ, SNRPB, ATP5PO, UBE2B, FBXO21, HYI, CLIC4, PRDX2, ZMAT2, LDHD, RBIS, MAPT, NAPRT, VPS28, GGH, UFSP2, ALDH7A1, AQP1, MRPL54, OCEL1, LAMP2, UBE2D2, CERS2, SOD1, PEBP1, DCTN3, MRPS34, NEDD9, HNRNPAB, PTMS, BEX3, MACROD1, SF3B1, PPIB, VPS35, SUMO3, FTL, MSRB2, AIF1, RAB4A, LARP7, NACA, ETFRF1, PRDX5, FOXO3, RAB10, ECHDC2, PUM1, SMARCA5, RPS25, ALDOB, LPIN2, BLOC1S1, PTGES3, STX7, SLC17A3, MYO6, LSM7, HDGF, POLR2J, MYL6, APPL1, CYS1, ACOT7, NUDT22, ATP5MK, RPS26, MPC2, PLPBP, FAM177A1, PXMP2, NFIC, NDUFA8, TERF2IP, ALDH1L1, SLC25A1, APLP2, HSPA4, ATP6V1A, EPHX2, IDH3G, ADH5, ESRRA, CALD1, POLR2L, KRT8, TMEM230, CXXC5, MRO, RPL36, ADD1, TMCO1, PTTG1IP, NPC2, PGLS, PTGR1, FTH1, SH3BGRL3, SKAP2, MDH2, PDK4, TMEM174, SMIM24, OST4, SAFB2, FUS, EPS8L2, KCNJ15, CHLSN, MT1E, TSPAN33, RPL27A, FABP1, MRPS5, HNRNPK, GNB5, PCYT2, CAMK2N1, KLHDC2, PPP1R10, SARAF, ECHDC1, PAPOLA, FAM162A, TOMM22, TMEM160, HLA-DPA1, RTN4, EIF4A1, SMDT1, BNIP3, IFITM2, EIF6, LARP4, NDUFB8, SEC11A, ZFP36, TUFM, DARS1, CHURC1, FBXL5, HSPE1, VPS29, PPP1CA, ATP5F1B, DBI, PGK1, MCRIP2, RSRC2, HNRNPM, GLO1, FAM13A, PRP4K, CA12, TAF10, SNRPC, CTSB, ABHD10, PARD6B, CREBRF, HNRNPF, NMT1, COPE, ANTKMT, TPRKB, ZNF148, EIF4EBP2, PNKD, RPL7A, CUL5, BANF1, EIF5B, BBOX1, ARHGAP18, ACLY, PEPD, LSM5, MAL, LAMTOR2, COPB2, PDCD10, PPP1R14B, HINT2, FKBP1A, FAM120A, ATPAF1, PDCD5, SF3B2, SERPINB1, SSNA1, MT-CO2, EIF3I, CBX3, SDC1, EHHADH, MT-CYB, RHOA, HNMT, SDHD, PLEKHA1, NDUFB5, KCNJ16, RPS19, MCUR1, ODC1, SMIM1, ACOX2, TGOLN2, PLG, AKR1C3, REXO2, ACY3, IFT57, KLF6, CLCN5, MYL6B, ID2, AK3, TNS1, CTNNA1, ALAD, TRMT112, CCNG2, ATP5MF, HINT1, TCEAL8, EIF4G2, TRAP1, MRPL57, ASPDH, MRPS16, RABAC1, ROMO1, COX7A1, SNX29, MMADHC, RAB18, PPP2R1A, STMN1, MGST2, PATJ, ROCK1, UBE2R2, NUCLEOLIN, HLA-E, RPL3, CSTB, ANAPC16, BIN1, RBX1, QKI, DAD1, MT1X, AGXT2, HGD, CENPX, PRMT2, COMMD8, JUND, BPI, FKBP2, HIBADH, ANXA4, SRSF11, RPL35A, POLDIP2, CPEB4, TFEC, VCP, PJA2, CTSZ, APP, SURF1, RNF181, MT1F, UXT, HAGH, CRYM, PIPOX, CD59, STAG2, PHGDH, ENO1, GLRX5, HSP90AB1, AMD1, DHRS4L2, CALCOCO2, PSMC6, CD24, DNAJB1, HSPB1, CTSL, TRAPPC6A, ACSF2, CHMP5, RPS21, GABARAPL1, CCT6A, SPP1, COX14, LIMS1, NDUFS8, MAF1, CA2, NIPSNAP1, POLR1D, HMGCL, SLC34A1, DMAC1, KGD4, PPP2CB, C1orf122, TTC36, AP2S1, TXNIP, KNG1, SRGN, TAF1D, UMOD, OCIAD2, TOMM20, NUCKS1, PNRC2, RNF186, KRT18, MRPL52, GDI2, CD81, STAT3, TSPAN1, ACSM2B, YWHAZ, PNP, MRPS21, NDUFB6, THRAP3, MTDH, MAP7, MRPL14, GADD45A, DERA, MRPL22, CPVL, DYNLL2, WAC, LRRFIP1, SEC11C, HLA-DQB1, SNX4, ALDH3A2, G6PC1, TDP2, MRPS26, TECR, PSMC1, RIDA, DNAJC8, NUDC, NUDT8, CHP1, THY1, COMMD1, NR2F2, ANK3, NDUFAB1, MRPL36, PSMC4, TAGLN2, WASF2, FBXO9, CHPT1, HSDL2, PPIA, ARL2, MRPS15, TXNL4A, MAPK1IP1L, GALK1, H4C3, N4BP2L2, NAMPT, PCBP2, PDCD6IP
